Paper: PMC12898203
Source: Rummagene, which extracts columns of genes from supplementary tables. Genes are given as human symbols even where the study used another organism, and not in the table's order.

Column: ijms-27-01151.nxml-Table_1-Gene_Symbol
Genes (9): MT-ND3, NDUFS4, NDUFB3, COX7A2, MT-ND4L, MT-ATP8, ATP5PD, MT-ND6, UQCRB
